Paper: PMC10280016
Gene lists read by software from the paper's tables and supplementary files (Rummagene). Names were converted to human gene symbols, whatever the organism studied; row order is not kept.

Column: fmolb-10-1202394.pdf-1-Unnamed_0
Genes (9): F9 F11 F8 F5 F7 F2 ATP5PF F3 F10
